Paper: PMC12072047
Source: Rummagene, which extracts columns of genes from supplementary tables. Genes are given as human symbols even where the study used another organism, and not in the table's order.

Column: ijms-26-04220.nxml-Table_1-Markers
Genes (10): ALCAM, CD14, CD19, CD34, ENTPD1, MCAM, NCAM1, NT5E, PTPRC, THY1

Column: ijms-26-04220.nxml-Table_3-Primers
Genes (15): BGLAP, CCN2, COL1A1, CTSK, DDR1, DDR2, FOSB, FOSL2, GAPDH, GHR, RUNX2, SP7, TNFSF11, VCAN, WNT2
